Paper: PMC10746608 (part 19 of 37)
Source: Rummagene, which extracts columns of genes from supplementary tables. Genes are given as human symbols even where the study used another organism, and not in the table's order.

Column: 427_2023_709_MOESM4_ESM.xlsx-SOX2_targets_enrichment-Unnamed_49
Caption: goal, we first performed enrichment analyses on the lists of the known targets of **4**  Supplemental data file 4. GO analyses of TFs KLF4, MITF, NR3C1, and SOX2. (XLSX 2673 kb)
Genes (175): ABCB1, ABL2, ADCY3, ADH7, ADIPOR1, ADRB1, ANLN, ARHGAP19, ATF6, ATP1A2, BCAR1, BCL11A, BGLAP, BHLHE40, BLOC1S3, BMP4, BMPR1B, BTBD9, CACNA1A, CADM1, CADM2, CALM2, CALM3, CAV2, CCDC88A, CD36, CD47, CDC42EP3, CDH19, CDK2, COL17A1, COL1A2, COPS5, CRABP2, CREBBP, CSF2RA, CTNNB1, CYCS, CYP11A1, CYP1A1, DAAM1, DDIT3, DHX38, DLL4, DVL2, EGLN1, EGR1, EIF5A2, ERBB4, ERLIN2, FGF17, FGF20, FGFR2, FN1, FOXO1, FZD2, FZD3, FZD7, FZD8, GATA3, GLI3, GNA15, GNB2, GNG12, GNG8, GPC1, GRIN2A, GTF2H2, H2AC18, HACD1, HDAC1, HMOX1, HSD11B2, ICMT, ICOS, IFNAR1, IGF1, IL6, INHBE, IQGAP3, IQSEC1, ITGB1, ITPR2, ITPR3, JUN, LIMS1, LYN, MAGED1, MAP2K6, MAP2K7, MAP3K1, MAP3K2, MAPK1, MAPK9, MDM4, MGST2, MLH1, MRPL42, MYH10, NECTIN3, NEDD4L, NELFA, NFKBIA, NID1, NR2F2, NTF3, ORC1, PAK1, PAK5, PARD6B, PBX1, PCK2, PDE11A, PDGFA, PDGFD, PDHA2, PEX11A, PIK3R1, PIK3R2, PIK3R3, PIP5K1A, PIP5K1B, PIP5K1C, PLCG1, PLCG2, PMAIP1, PPARGC1B, PRDX1, PRKAR2A, PRKCZ, PTHLH, PTK2, PTK6, RAB4B, RAD21, RAF1, RAP1B, RASGRP3, RPL27, RPRM, RXRG, SFRP2, SH2B3, SHC1, SHC3, SLC12A4, SLC38A2, SMAD2, SMAD3, SMAD6, SMAD7, SMYD2, SNX9, SOCS3, SOCS5, SP3, SPTBN1, SPTBN2, ST3GAL6, STAT5A, TCF4, TGFA, THBS3, TNFRSF11B, TRPV3, TXNIP, UBB, UBE2F, UHRF2, UNC5C, WNT3, WNT4, WNT7A, WNT7B, YES1

Column: 427_2023_709_MOESM4_ESM.xlsx-SOX2_targets_enrichment-Unnamed_50
Caption: goal, we first performed enrichment analyses on the lists of the known targets of **4**  Supplemental data file 4. GO analyses of TFs KLF4, MITF, NR3C1, and SOX2. (XLSX 2673 kb)
Genes (169): ABL1, ADCY1, ADCY2, AGO2, ANK2, APOE, ARHGAP18, ARHGEF3, ASAP1, ATM, ATXN1, BAG1, BAMBI, BCL2, BMP2, BMP4, BMPR1A, CACNA1D, CAV1, CAV2, CDC42EP2, CDH15, CDK2, CDK6, CDK9, CHAT, CHN1, CHST15, CNTN6, CREBBP, DAAM1, DOCK5, DRD1, E2F3, EGF, EGFR, EIF4EBP1, EPAS1, EXT1, FAM135A, FBLIM1, FBLN2, FGF10, FGF20, FOXO1, FOXO3, FZD1, FZD3, FZD5, FZD6, FZD7, GADD45G, GATA2, GDF6, GLI2, GNA11, GNAO1, GNG11, GNG12, GRB2, GSTM2, GSTM3, H2BC12L, HDAC1, HMGCR, HNRNPA1, HOXB1, ID3, IGF1, ITPR3, JUN, JUP, KALRN, KCNJ3, L1CAM, LPAR4, MAP3K3, MAPK1, MAPK10, MAPK9, MBP, MLKL, MRPL40, MTMR2, MTMR4, MUC2, MYH10, MYO6, NAPEPLD, NECTIN2, NELFE, NEUROG1, NFATC3, NFE2, NHERF1, NODAL, NR2C2AP, NR2F6, NTNG1, NUP160, ORC3, PAK6, PARVA, PARVB, PCK2, PDE11A, PDGFB, PDGFC, PDGFD, PDHA1, PHC1, PIK3R1, PIK3R2, PIK3R3, PIP5K1B, PIP5K1C, PKIG, PLA2G3, PLCG1, PLCG2, PLK3, PMAIP1, POU2F1, PRDX1, PRKAR2A, PRKCZ, PTGS2, PTK2, PTPN2, RALGDS, RAP1B, RASGRP3, RDH10, RDX, RPL27, RPL28, RRAGD, RRAS, RTN4, SH2B2, SHC1, SHTN1, SLC12A5, SLC36A4, SMAD1, SMAD7, SNAI1, SOCS2, SPTBN2, STAMBPL1, STAT1, STC1, TCF3, TCF7L1, TEAD1, THEM4, TMPRSS4, TOP2A, UBC, UBE2H, UGT8, WEE1, WNT10A, WNT11, WNT4, WNT7B, ZIC5, ZNF143, ZNF23

Column: 427_2023_709_MOESM4_ESM.xlsx-SOX2_targets_enrichment-Unnamed_51
Caption: goal, we first performed enrichment analyses on the lists of the known targets of **4**  Supplemental data file 4. GO analyses of TFs KLF4, MITF, NR3C1, and SOX2. (XLSX 2673 kb)
Genes (172): ABL2, ADA, ADCY2, ADIPOR2, ADRB2, AHCTF1, ANK3, APH1A, APOB, ARHGAP17, ARHGEF4, ATF3, ATP1A1, BAMBI, BCL2, BCL2L11, BCL2L14, BID, BIK, BMP7, BMPR1A, CACNA1A, CACNA1C, CACNA1I, CAV2, CD14, CDH22, CDK1, CNTN6, COL9A3, CREBBP, CTNNA1, CYB5R3, CYCS, CYP11A1, DAB2, DCP1A, DLL1, DOCK4, DRD1, DSCAML1, E2F3, ECT2, EDA, EGF, EGFR, EHD1, EIF2AK3, EPB41L1, ERBB2, EZH2, FGF14, FGFR1, FGFR2, FKBP1A, FN1, FOXO3, FZD1, FZD6, FZD7, GADD45G, GNA11, GNA12, GNB2, GNB5, GNG11, GNG13, GNS, GRB2, GRIA3, GRK5, GSTM2, H4C1, ID2, IFT56, IGF2BP1, IL20RA, IQGAP1, ITPR3, JAG1, JUN, KALRN, KITLG, KLK6, LAMB3, LDHB, LIMK2, LRIG1, LTBP1, MAML3, MAP2K6, MAP2K7, MAP3K1, MAP3K2, MAPK1, MAPK10, MAPK12, MAPK9, MSX1, MT1F, MYF5, NANOG, NECTIN1, NEDD4L, NFATC2, NFE2, NFKBIA, NTNG2, NUP88, PAK5, PARVB, PDGFA, PDHA2, PEX11A, PIK3R1, PIK3R2, PIP5K1C, PLCG1, PLCG2, PMAIP1, PMM1, POU2F1, PRKAR2A, PRKCZ, PSEN2, PSMF1, PTK2, RABIF, RAD21, RALGDS, RAP1B, RASGRP3, RDX, RRM2, RXRA, SATB1, SAV1, SETX, SF3B1, SH2B1, SHH, SKA2, SLC1A3, SLC38A5, SLC4A10, SMAD3, SMURF1, SNX9, SOCS2, SOCS3, SRC, SRD5A2, ST3GAL4, STAT1, STAT3, STAT5A, STXBP1, TBL1X, TBL1XR1, TBP, TEAD2, TNK2, TRAT1, TRIB3, TUBA1A, UBC, VANGL2, WNT7B, WNT8A, WWTR1, ZNF26, ZNF263

Column: 427_2023_709_MOESM4_ESM.xlsx-SOX2_targets_enrichment-Unnamed_52
Caption: goal, we first performed enrichment analyses on the lists of the known targets of **4**  Supplemental data file 4. GO analyses of TFs KLF4, MITF, NR3C1, and SOX2. (XLSX 2673 kb)
Genes (164): ABL1, ACACA, ADCY7, APC, APOE, ARHGEF1, ATF5, ATP1A3, AURKA, BANP, BCL2L1, BCL2L14, BTG1, BUB3, CACNA1C, CACNA1D, CADM2, CAV1, CAV2, CD14, CDC42EP1, CDCA8, CDH18, CDH24, CDK6, CDKN1B, COBLL1, COL1A2, CYCS, DLGAP3, DOCK9, DVL2, EDEM1, EFNA5, EGF, EGFR, EGLN3, EHD2, EPB41L2, ERBB2, EZH2, FGF17, FGF19, FGF20, FGFR1, FN1, FOXO1, FYN, FZD2, FZD3, FZD6, FZD7, FZD9, GADD45B, GDF5, GDI1, GLG1, GNAO1, GNB5, GRB2, GRK4, HAS3, HEXB, HLCS, ICOS, ID1, ID2, IGF1, IL2, IL6, IQGAP2, ISL1, JAG1, JUN, KALRN, KCNJ3, KCNJ5, KIF3A, LAMA4, LIN9, LINGO1, LPAR4, LRP5, LYN, MAP2K7, MAPK1, MAPK10, MC1R, MDM2, MECOM, MED30, MGST2, MSN, MTMR9, MYL11, NCBP1, NCSTN, NFKBIA, NGFR, NID2, NLK, NUMA1, NUP88, OAZ1, PAK1, PAK3, PDGFA, PDGFC, PHOX2B, PIK3R1, PIK3R2, PIK3R3, PIP5K1B, PIP5K1C, PLCG1, PLCG2, PLK3, POLR3A, PPIL2, PRELID1, PRKCQ, PRKCZ, PSMF1, PTK2, RAB6A, RACGAP1, RBBP5, RDX, RGL1, RPL29, RRAS, SDK1, SH2B3, SKA2, SKI, SLC16A10, SLC38A4, SNX5, SOCS3, SP4, SPP1, SRPK2, STAT3, STAT5A, STIP1, STXBP2, TCF4, TCF7L2, TEAD3, TFAP2A, TGFB2, THEM4, TNK1, TP73, TUBA3C, TXNIP, UBB, UBE2H, VASP, VPS28, WNT10A, WNT7B, WWTR1, YES1

Column: 427_2023_709_MOESM4_ESM.xlsx-SOX2_targets_enrichment-Unnamed_53
Caption: goal, we first performed enrichment analyses on the lists of the known targets of **4**  Supplemental data file 4. GO analyses of TFs KLF4, MITF, NR3C1, and SOX2. (XLSX 2673 kb)
Genes (164): A2M, ABL1, ADAMTS16, ADCY1, ADRB2, AP2B1, APOE, ATF4, BCL2, BCL2L11, BMP4, BMP5, BRD7, BUB1, CALM1, CALM3, CAV1, CBX8, CCL2, CD14, CD24, CDK2, CDK6, CDK8, CDKN2B, CETN2, CHST10, CHST8, CREBBP, CTNNA3, CTNNB1, CYB5R1, DAB2, DIAPH1, DLL4, DOCK2, E2F3, EFNA4, EFNA5, EGR2, EGR3, EPB41L3, FGF18, FGF20, FN1, FOXN3, FOXO1, FOXO3, FUCA1, FYN, FZD2, FZD3, FZD5, FZD6, FZD8, FZD9, GADD45A, GATA3, GNA11, GNAL, GNAQ, GNG12, GNG13, H2AC18, H2AZ1, HAS2, HMOX1, HNRNPC, ID1, ID3, IGF1, IL6, IRAK1, ITGB5, JAG1, KALRN, KCNJ5, KITLG, LAMB3, LHX1, LIMK2, LMNA, LPAR4, MAP2K6, MAP2K7, MAP3K1, MAP3K3, MAPK1, MAPK10, MAPK4, MAPK9, MCL1, MCM7, MED12L, MED31, MEF2D, MSN, MT1G, MTMR4, MYO6, NCOA1, NFIA, NGEF, NGFR, NR0B2, OAZ2, PAK1, PAK6, PARD6G, PARVA, PDE2A, PDHA1, PIK3R1, PIK3R3, PIP5K1A, PLA2G3, PLA2G5, PLCG1, PLCH1, PPARGC1A, PRKAR2A, PRKCSH, PRKCZ, PSMF1, PTCH1, PTK2, PTK2B, RACGAP1, RDH11, RPL28, RPL29, RPLP1, SCHIP1, SF3A3, SH2B2, SHTN1, SKAP2, SKIL, SLC12A2, SLC4A7, SMAD1, SMAD2, SPP1, SPTBN1, STAT5A, SUFU, TAB1, TANK, TCF7L1, TEC, TGFA, TGFB2, TH, THEM4, TIAM1, TP53, UBC, UBE2B, VEGFA, VTA1, WNT7A, WWTR1, XPC, ZNF143

Column: 427_2023_709_MOESM4_ESM.xlsx-SOX2_targets_enrichment-Unnamed_54
Caption: goal, we first performed enrichment analyses on the lists of the known targets of **4**  Supplemental data file 4. GO analyses of TFs KLF4, MITF, NR3C1, and SOX2. (XLSX 2673 kb)
Genes (161): A2M, ABL2, ADCY1, AP2B1, APOB, ARHGEF39, ATF6, ATXN2, BATF, BCL2, BCL6, BTG3, BUB3, CACNA1C, CALM2, CD14, CDH22, CDK2, CDKN1B, CHST13, COL1A2, COL9A3, CPSF4, CREBBP, CSNK1G2, CTNNA1, CTNNB1, DOCK8, DVL2, E2F3, EEF2, EGLN2, EGR1, EGR2, EHD4, EIF4EBP1, ERLIN2, FANCL, FERMT2, FGD1, FGF19, FGF20, FHL2, FN1, FOXO1, FOXO3, FYN, FZD2, FZD8, FZD9, GADD45B, GATA2, GNAQ, GNAS, GNB2, GNB5, GNG10, GNG12, GRB2, GRK6, H2AX, HEXA, HOXC6, HUWE1, ID2, ID3, IGF1, IL6, IQGAP2, IRAK1, ITGB1, JAG1, JUN, KCNJ6, L1CAM, LAMB3, LAMB4, LHX2, LRIG3, MAP2K6, MAP4K4, MAPK1, MDM2, MEF2D, MTMR7, MYL11, MYO6, NANOG, NFATC3, NFKBIA, NGEF, NGFR, NHERF1, NODAL, NR2C2AP, NTRK2, NUP160, PARVA, PARVB, PHC1, PIK3R2, PIK3R3, PIP5K1C, PLCG1, PLEC, PMAIP1, POLR3B, POM121, PPARGC1B, PPL, PPP1R10, PPP2R3C, PRKAR2A, PRKCZ, PTCH1, PTK2, RAB7A, RAC2, RDH16, RIPK2, RPL27, RRAS, RSF1, RTN4, RXRG, SCAI, SCN10A, SCN2A, SCUBE3, SERPINH1, SH2B1, SLC12A4, SLC4A8, SLC9A1, SMAD2, SMAD3, SMAD7, SOD2, SPRY3, SPTBN1, SPTBN2, SSH2, STAM, STAT1, STAT3, STAT5A, STK4, TBL1X, TEAD4, TEC, TFAP2B, THEM4, TP53BP2, UBB, UBE2B, WNT10A, WNT11, WNT3, WNT7A, ZMYND19, ZNF420

Column: 427_2023_709_MOESM4_ESM.xlsx-SOX2_targets_enrichment-Unnamed_55
Caption: goal, we first performed enrichment analyses on the lists of the known targets of **4**  Supplemental data file 4. GO analyses of TFs KLF4, MITF, NR3C1, and SOX2. (XLSX 2673 kb)
Genes (164): ABL1, ACACA, ADCY7, AFMID, AMD1, ANGPT1, APC, ARHGAP12, ARSD, AURKB, AXL, BAMBI, BCL2, BMP4, BMPR1A, BMPR1B, BRCA1, BTG1, BUB1, CALM1, CARM1, CD28, CDC42SE2, CDK1, CDK2, CHMP2A, CLOCK, COL17A1, CTBP2, CTNNA1, CTNNA2, CTNNB1, CUX1, CYCS, DHH, DIAPH1, DLG1, DVL2, E2F3, EFNA4, EFNA5, EGFR, EGR1, EGR2, EIF2AK3, EIF4EBP1, ELOVL1, EPS15, ERBB2, F2RL1, FGD1, FGF17, FGF18, FGF19, FN1, FYN, FZD3, FZD5, FZD6, FZD7, FZD8, GADD45B, GNAQ, GNB2, GNG11, GRB2, H2BC21, HDAC9, HNRNPA1, HOMER2, HOXC13, HSD11B2, HSP90AB1, HSPA2, ICOS, IGF1, INO80, IQGAP1, IRAK1, JAG1, JUN, KCNJ9, KCNN2, KCNQ2, KRAS, L1CAM, LAMB4, LDHC, LHX5, LIMS2, LPAR4, LRRC49, MAP2K6, MAP2K7, MAP3K1, MAPK1, MAPK10, MAPK4, MCF2, MCM8, MT1H, MYH14, NCSTN, NFATC2, NFIB, NGFR, NLK, NR0B2, NR2C2AP, NTRK2, OAZ1, PAK6, PARVG, PDE1B, PIK3R1, PIK3R2, PIP5K1A, PLCG1, PLCG2, PLK3, PPARGC1A, PRKAG2, PRKCZ, PSMF1, PTK6, RAB4A, RAC1, RACGAP1, RASGRF2, RBM39, RGL2, ROBO2, RTN4, RXRA, SCAI, SLC12A5, SLC6A6, SMAD1, SMAD3, SMURF1, SNX5, SPRY2, SPTBN1, SSH2, SSH3, ST3GAL6, TCF4, TGFB2, TNFRSF10B, TOLLIP, UBB, UBC, UBE2C, UGCG, VAMP3, VDR, VEGFA, WNT4, WNT7A, YWHAE, ZFP36L2, ZKSCAN1, ZNF140, ZNF264

Column: 427_2023_709_MOESM4_ESM.xlsx-SOX2_targets_enrichment-Unnamed_56
Caption: goal, we first performed enrichment analyses on the lists of the known targets of **4**  Supplemental data file 4. GO analyses of TFs KLF4, MITF, NR3C1, and SOX2. (XLSX 2673 kb)
Genes (159): ABCA6, ABL1, ADAMTS18, ADCY7, AGPAT2, APH1A, AREG, ARHGAP1, ARHGAP8, ARHGEF26, AURKA, BCL11A, BCL2, BCL2L1, BCL6, BHLHE40, CALM2, CALM3, CBX6, CD24, CD28, CDH24, CDK1, CDKN1B, CDKN2B, CHSY3, CITED1, COL1A2, CREBBP, CTNNA3, CTNNB1, CYCS, DLG1, DOCK7, DVL2, E2F3, EFNA4, EGF, EGR3, EHD1, EIF4EBP1, ERCC2, FBLIM1, FGD1, FGD4, FGF18, FGFR2, FN1, FOXO3, FZD1, GADD45A, GADD45B, GATA6, GNAI1, GNAO1, GNAS, GNB2, GNG10, GRB2, H2AC20, HSPD1, ICOS, IGF1, IL6, JAK1, JUN, JUP, KAT2B, KCNJ9, L1CAM, LDB2, LDHB, LHX1, MAP2K6, MAP3K1, MAP3K3, MAPK1, MAPKAP1, MDM2, MED30, MIB2, MOB1A, MRPL47, MYL6B, NANOG, NCAM1, NCOA2, NECTIN4, NFASC, NFATC2, NFATC4, NFE2, NFE2L2, NFKBIA, NFYA, NODAL, NR2C2, NRP1, NUP88, PAK3, PHC3, PIK3R1, PIP5K1A, PIP5K1B, PLA2G5, PLA2G6, PLCG1, PLCH1, PLK2, PPARGC1A, PPARGC1B, PPP2R3A, PRDX2, PRKAR2A, PRKCQ, PTCH1, PTK2, PTPN6, RAB3IP, RAB5A, RACK1, RALGDS, RASGRP1, RDX, RIPK1, RNF2, RPL28, RRAS, RXRG, S100A10, SDK2, SF3A2, SLC4A10, SLC4A9, SMAD2, SMAD6, SOCS3, SOCS7, SPTBN1, SSH3, STARD13, STAT1, STAT5A, STAT6, TCF7L1, TCF7L2, TMEM87A, TRIB3, TSHZ3, UBB, UBE2C, UBE2G2, VDR, WNT3, WNT7A, ZFP36L1, ZNF143, ZNF263, ZNF655

Column: 427_2023_709_MOESM4_ESM.xlsx-SOX2_targets_enrichment-Unnamed_57
Caption: goal, we first performed enrichment analyses on the lists of the known targets of **4**  Supplemental data file 4. GO analyses of TFs KLF4, MITF, NR3C1, and SOX2. (XLSX 2673 kb)
Genes (164): ACTR1A, AGPAT3, ALB, APC, APH1A, APOH, AREG, ARHGAP1, ARHGAP17, ARHGAP20, ARHGEF28, ARSL, ATF5, ATP6V1H, AURKA, BCL2L1, BDNF, BID, BMP2, BMPR1A, CALM1, CALM3, CCNB2, CD14, CDK8, CLTC, CNTN2, COL1A2, COL9A3, CREBBP, CTNNA2, CTNNB1, CYLD, DLL1, DYNLL1, EFNA5, EGR2, EHD2, ELOVL5, EPB41L2, FDFT1, FGF20, FGFR1, FGFR3, FN1, FOS, FUS, FYN, FZD2, FZD7, GADD45A, GADD45B, GADD45G, GBP3, GLI3, GNA13, GNAI1, GNAI2, GNAS, GNG10, GNG12, GNG13, GPC5, GRB2, GSK3B, HMGB3, HMOX1, HOMER2, HSD11B2, HUWE1, ID1, ID3, IL6, INHBB, ITGB3, JAG1, JUN, KRAS, LARP7, LIMS1, LPAR5, MAP2K6, MAP2K7, MAPK1, MAPK15, MAPK9, MCM10, MDM2, MECP2, MIB1, MKNK1, MYD88, MYO5A, NECTIN3, NEUROD1, NF1, NFASC, NFATC4, NFKBIA, NGFR, NODAL, NOTUM, NR4A2, NRP2, NTRK2, PAK6, PARD6B, PARVB, PARVG, PCK2, PDE1A, PDGFD, PHC1, PIK3AP1, PIK3R1, PIP5K1B, PIP5K1C, PLCG1, PLCG2, PLK2, PLK3, POLR1D, POLR3E, PRDM14, PRDX4, PRELID1, PRKAR2A, PRKCZ, PTK2, RASGRP3, RGS20, RPL27, SCN2A, SERPINH1, SLC16A10, SLC26A9, SMAD2, SMAD3, SMAD5, SMARCA1, SPRY4, SPTBN1, SPTBN2, SRC, SSH1, SSH2, STAM, STARD13, STAT1, STAT3, STAT5A, STK4, TCF3, TCF7L1, TP53, TRAT1, TSHZ1, UBC, UBE2N, WNT3, WNT4, WNT7B, YES1, ZIC5

Column: 427_2023_709_MOESM4_ESM.xlsx-SOX2_targets_enrichment-Unnamed_58
Caption: goal, we first performed enrichment analyses on the lists of the known targets of **4**  Supplemental data file 4. GO analyses of TFs KLF4, MITF, NR3C1, and SOX2. (XLSX 2673 kb)
Genes (162): AP2B1, ARHGAP18, ASF1A, ATXN2, BCL2, BCL2L11, BCL6, BDNF, BMP7, BMPR1B, BRK1, CALM1, CALM2, CALM3, CALR, CARM1, CBX4, CCL20, CD22, CD24, CDK6, CDK9, CDKN1B, CDKN2C, CGN, CHD1, CHST11, CLK4, CLTC, COL1A2, CREBBP, CRIPTO, CTNNA1, CTNNB1, CXCL8, DAB2, DLG1, DLL4, EGF, EGFR, EGR1, EGR2, ELOVL2, EZH2, FAF2, FBXL3, FGD4, FGF13, FGF17, FGF19, FOXO1, FOXO3, FZD1, FZD5, FZD6, FZD9, GADD45A, GADD45B, GATA2, GJC1, GNAI2, GNB5, GNG11, GPC4, GRB2, H2BC15, HDAC7, HIPK2, HNRNPK, HSPB1, IGF1, IL6, IP6K2, JAG1, JUN, JUP, KLK3, KRAS, LAT, LITAF, LNPEP, MAFB, MAP2, MAP2K6, MAP3K1, MAPK1, MAPK10, MAPK12, MAPK15, MCL1, MICAL2, MPDZ, MRPL45, MSR1, MTMR4, MYL11, NECTIN2, NFKBIB, NFYA, NR0B2, PAK3, PCM1, PDGFC, PDGFD, PHF8, PI3, PIK3R2, PIP5K1C, PLCG1, PLCG2, POLR3G, PPARGC1B, PRELID1, PRKCZ, PTK2, PTK2B, PXN, RAB5A, RACGAP1, RAP1B, RDH13, RHOA, RPGR, RPL29, RRAS, SCD5, SETD1B, SHH, SHTN1, SLC24A5, SLC4A7, SMAD2, SMAD3, SMARCE1, SNAI1, SORT1, SPRY1, SPTBN2, SSH1, STAT1, STAT3, STAT5A, TAB3, TBX6, TFPI2, TGFB1I1, TGFB2, THEM4, TNRC6C, TRIM71, TSHZ2, UBC, UGT8, VANGL1, WASF2, WNT3, WNT4, WNT7B, WWP1, WWTR1, ZNF143, ZNF263

Column: 427_2023_709_MOESM4_ESM.xlsx-SOX2_targets_enrichment-Unnamed_59
Caption: goal, we first performed enrichment analyses on the lists of the known targets of **4**  Supplemental data file 4. GO analyses of TFs KLF4, MITF, NR3C1, and SOX2. (XLSX 2673 kb)
Genes (149): AGPAT4, ARHGAP1, ATF3, ATF6, BAG4, BCL2, BMP2, BMP7, BMPR1A, CACNA1I, CALM1, CALM2, CBX2, CDH24, CDK1, CDK19, CDK6, CDK8, CDKN2B, CHN2, CLTA, COL1A2, CREBBP, CTNNB1, CYB5R3, CYP24A1, CYTH3, DHX38, DLG2, DLG4, E2F3, EFNA4, EGF, EGR1, EGR4, EHD4, EIF4EBP1, EPHA1, ERCC6, FASLG, FDFT1, FERMT2, FGF13, FGF17, FGF20, FGFR2, FGFR3, FZD1, FZD6, FZD7, FZD8, FZD9, GADD45A, GADD45B, GJC1, GNAL, GNAQ, GNB5, GNG2, GRB2, GRIA3, GSTM3, GTF2A1, HEY1, HIP1, HNRNPAB, HNRNPK, HOMER2, IGF1, INHBA, IQGAP1, ISG15, ITGB1, JAG1, JUN, JUP, KCNMB4, KIT, KITLG, LAMA3, LYN, MAP2K6, MAP3K1, MAPK12, MAPK9, MDM2, MECP2, MOV10, MRPL13, MRPL43, MYH10, MYL11, NCOA3, NEFL, NFKBIA, NGFR, NODAL, NPLOC4, NR2F1, NTRK3, OGT, PAK1, PCBP4, PDE6A, PDE7A, PDGFD, PHC1, PIK3AP1, PIK3R1, PIK3R2, PLA2G6, PLCG1, PLK2, PRDX6, PRKAR2A, PRSS23, PSMF1, PTK2, RAB27B, RASGRP1, SCN2A, SETD2, SLC26A3, SLC6A6, SMAD7, SSH3, ST3GAL1, ST8SIA1, STAM, STAT1, STAT3, SUMO1, SURF1, TCF7, TCF7L2, TFAP2B, TRADD, TRAPPC4, TUBA1A, UBE2F, VANGL2, VEGFA, WASF1, WASL, WNT4, WRN, WWP2, XPO1, ZNF140

Column: 427_2023_709_MOESM4_ESM.xlsx-SOX2_targets_enrichment-Unnamed_60
Caption: goal, we first performed enrichment analyses on the lists of the known targets of **4**  Supplemental data file 4. GO analyses of TFs KLF4, MITF, NR3C1, and SOX2. (XLSX 2673 kb)
Genes (157): ADA, AP2A1, APOA2, APOE, AREG, ARHGAP5, ATF4, BAMBI, BCL2L1, BDNF, BMP4, BNIP3, CALM1, CALM2, CDKN2B, CHMP2A, CHN1, CHST11, CLOCK, CLTC, CNOT12, CNTN2, COL1A2, COP1, CREBBP, CTNNB1, CUL1, CYTH3, DAB2, DCHS2, DECR1, DENND4A, DIAPH1, ECT2, EGLN3, EGR2, ERBB2, F5, FGF12, FGF17, FGF19, FGF20, FGFR1, FGFR2, FGFR3, FLT1, FN1, FZD1, FZD3, FZD6, FZD8, FZD9, GADD45A, GALNTL6, GNAL, GNAQ, GNG10, GNG12, GNG13, GNG2, GPC6, GRK5, GSK3B, H2BC14, HACD2, HEY2, HOMER2, ICMT, ID1, IL2, IL6, IQGAP1, ITGB1, JAM2, JUN, JUP, KIF14, KRAS, LCN2, LDHB, LIMS2, LSM2, LYN, MACROH2A2, MAP3K1, MAPK1, MAPK10, MAPK12, MDM2, MNAT1, MOV10, MSN, MYOM2, NCSTN, NFATC2, NQO1, NR1H3, NR2F1, NTRK2, PAK3, PARD6G, PDGFC, PFN1, PHC3, PHOX2B, PIK3AP1, PIK3CD, PIK3R1, PIP5K1A, PLCG1, PLK3, PMEPA1, PPARGC1A, PPP2R3A, PRDX1, PRDX6, PTK2, PTK2B, PTK6, RAB3IP, RAC1, RALGDS, RARA, RARG, RASGRP3, RGS22, ROBO2, RRAS, RXRA, RXRG, SH2B2, SHH, SLC4A8, SMAD1, SMAD2, SMAD3, SMAD6, SNAI2, SOCS3, STAG2, STAM, STAT3, STAT5A, TCF7L2, THEM4, TPPP, TRIM71, TXNRD1, UBE2G2, VDR, VIL1, WNT11, WNT3, WNT7B, XPO1, ZBTB18, ZNF140

Column: 427_2023_709_MOESM4_ESM.xlsx-SOX2_targets_enrichment-Unnamed_61
Caption: goal, we first performed enrichment analyses on the lists of the known targets of **4**  Supplemental data file 4. GO analyses of TFs KLF4, MITF, NR3C1, and SOX2. (XLSX 2673 kb)
Genes (150): ABCA6, ACTC1, AGO3, APC, APOB, AREG, ARHGAP4, ATM, ATP5F1D, BBS9, BCL2, BCL2L11, BMP4, BMPR2, BOC, BRPF3, CA2, CALM2, CALR, CASP10, CD24, CDC7, CDKN2C, COL1A2, COL5A1, CREBBP, CTSA, CTSD, CUL4A, CXCL1, CXCL12, DIAPH1, DLG4, EEF2, EHD1, EIF4EBP1, ELOVL6, EPS15, EZH2, FGF17, FGF18, FGFR1, FGFR2, FGFR3, FLRT3, FLT1, FN1, FYN, FZD3, FZD6, FZD8, G3BP2, GADD45B, GDF5, GNA13, GNAO1, GNAS, GNG11, GRB2, GRK4, GRK5, GSK3B, H3C1, HLCS, HNRNPC, HOMER2, HSD3B1, HSPA5, ICOS, IGF1, INVS, IQGAP2, IRAK1, JAK1, JAM3, JUN, LAT, MAPK1, MAPK10, MAPK4, MAPK9, MDM2, MIS18BP1, MRPL52, MTMR7, MYH10, MYO5A, NECTIN1, NELFA, NFATC3, NFATC4, NFKBIA, NFYA, NFYB, NGFR, NLK, NODAL, NR0B1, NR1H3, NRP1, P4HA2, PDE7A, PIK3R1, PIK3R2, PLK3, POM121, PPARG, PPARGC1A, PPARGC1B, PPP1R14A, PTK2, PTPN6, PUM1, RAD21, RALGDS, RAP1B, RARG, RCC2, RGS10, RPL28, SAA2, SH2B1, SH3KBP1, SLC2A9, SLC4A9, SMAD1, SMAD3, SMAD5, SMARCA2, SORT1, SPRY2, SRPK1, ST3GAL2, STAT3, STAT5A, TAC1, TCF4, TCF7L2, THEM4, TRPM7, TTC5, UBE2W, UPF3B, VDR, WASL, WNT4, WNT7A, XBP1, ZNF263, ZNF473

Column: 427_2023_709_MOESM4_ESM.xlsx-SOX2_targets_enrichment-Unnamed_62
Caption: goal, we first performed enrichment analyses on the lists of the known targets of **4**  Supplemental data file 4. GO analyses of TFs KLF4, MITF, NR3C1, and SOX2. (XLSX 2673 kb)
Genes (146): ABL1, ACVR2A, AGO3, AGO4, ANGPT1, ARHGAP5, B3GAT1, BCL2L1, BCL3, BMP4, BMP7, BMPR1A, CACNA1I, CALM2, CAV1, CD28, CDC7, CDK2, CLK1, CLTC, CNTN2, COL5A1, CREBBP, CTNNB1, CTSH, CXCL12, CXCL3, CYTH2, DIAPH3, DLG5, E2F3, EGR1, EHD2, ELOVL7, EPAS1, FGF14, FGF20, FGFR1, FGFR2, FGFR3, FLNC, FLT1, FZD1, FZD3, FZD9, GADD45A, GADD45B, GADD45G, GJB2, GNAQ, GNAS, GNG13, GNG4, GNLY, GRB2, GRK4, GSK3B, GSTM3, GTF3C3, HSD11B2, HSPA2, IGF1, IL6, INHBA, IQGAP1, IQGAP3, IRAK1, ITGB5, JAK3, JUN, KCNJ3, KIF3A, KRAS, LHX2, LIMS1, LNPEP, LTBR, MAPK10, MAPK4, MCF2L, MDM2, MECP2, MEF2D, MOV10, MRPL50, MYD88, MYH7B, NANOG, NCOA1, NEFM, NFATC2, NFYB, NGEF, NGFR, NMB, NR0B1, NRP2, NTRK3, NUF2, PARVG, PDGFD, PIP5K1B, PLCG1, PLK2, PPARD, PPARGC1A, PRELID1, PRKAR2A, PRKCZ, PTK2, RAB11B, RAB4A, RAB5A, RAB8B, RAD18, RCC2, RDH11, RDX, ROBO1, S100A10, SCHIP1, SCN2A, SERPINA1, SLC26A9, SLC6A6, SMAD5, SMURF1, SPRY3, SRGAP3, SSH1, STAM, STAT5A, TAB1, TDG, TGIF1, TOP2A, TP53, TP53BP2, UBE2W, VEGFA, WASF2, WNT10A, WNT7A, WWTR1, XBP1, ZNF148

Column: 427_2023_709_MOESM4_ESM.xlsx-SOX2_targets_enrichment-Unnamed_63
Caption: goal, we first performed enrichment analyses on the lists of the known targets of **4**  Supplemental data file 4. GO analyses of TFs KLF4, MITF, NR3C1, and SOX2. (XLSX 2673 kb)
Genes (141): A2M, ABCC4, AGO1, AGO3, AGO4, AKR1B10, APC, APOBEC3G, ARF3, ASF1A, B3GALNT1, BCL2, BMP4, CALM1, CALM3, CASP9, CAV1, CBY1, CCNG1, CDK1, CDK19, CDKN2B, CDSN, CLTA, CLTC, COL1A2, COL5A1, CUL4A, CXCL12, CYCS, CYTH4, DIAPH3, EGR3, EIF2AK3, EIF4EBP1, EPHA3, FBXO32, FGD1, FGF10, FGF14, FGF17, FGF19, FGFR1, FLT4, FN1, FZD8, G6PC2, GADD45A, GNAL, GNAS, GNG12, GNG4, GRB2, GSK3B, GSTM2, GSTP1, GTF3C4, HNRNPL, HS3ST1, HSPA4L, ID2, IL2, ITGB5, JAG1, JAK1, JUN, KALRN, KCNJ5, KLF7, KRAS, LAMC3, LBR, LEFTY1, LIN52, LYN, MAP2K6, MAP3K2, MAPK12, MAPK4, MCU, MED27, MID1IP1, MRPL51, MYBL2, MYD88, NCAPG2, NCOA2, NEUROG1, NF2, NFATC3, NFKBIA, NR2F2, NRIP1, NUP88, OSBPL11, PDGFC, PIK3R1, PIP5K1C, PORCN, PPP2R3A, PPP3CA, PRKAR2A, PSMF1, PTK2, PTK2B, RAB27B, RAB5A, RDH10, RRAS, SETD1B, SHH, SLC6A7, SMAD7, SPRY2, SPTBN1, SRPK1, STAG1, STAM, STAT1, STAT5A, TCF3, TCF7L1, TCF7L2, TEK, TGFB2, THEM4, TIMP2, TMED1, TNFRSF10B, TOLLIP, TXNRD1, UBB, UBOX5, UGT8, VIM, WDR1, WNT10A, WNT3, YES1, ZNF34, ZSCAN10

Column: 427_2023_709_MOESM4_ESM.xlsx-SOX2_targets_enrichment-Unnamed_64
Caption: goal, we first performed enrichment analyses on the lists of the known targets of **4**  Supplemental data file 4. GO analyses of TFs KLF4, MITF, NR3C1, and SOX2. (XLSX 2673 kb)
Genes (144): AFMID, AGO1, AGO2, AGO4, ALPL, AP2A1, ARF4, ARHGAP6, ARID3A, ATF3, BCAS3, BCL2, BHLHE41, BMP2, BMP4, CADM1, CALM1, CALM3, CALY, CDC7, CDK1, CDK5, CDK9, CEP170, CGN, CHL1, CIC, CNOT10, COP1, CPSF6, CREBBP, CTNNB1, DAB2IP, DNAH17, DUSP4, DVL2, ECT2, EHD1, EIF2AK2, EIF4EBP1, EXT1, F13B, FGF10, FGF13, FGF17, FGF19, FGF20, FGFR1, FGFR2, FLT4, FZD2, FZD3, FZD8, G0S2, GADD45A, GCLC, GIT1, GJB4, GNA11, GNA13, GRB2, GSN, H2BC17, HNF4G, HOXC4, HSP90AA1, ID1, ID2, IGF1, ITGB3, JAG1, KCNJ6, KLF7, KRAS, LAMC3, LHX1, LIMK2, LLGL1, LMAN1, LPAR5, MAP2, MAP3K2, MAPK1, MAPK10, MAPK12, MDM2, MED26, MOV10, MRPL13, MTHFR, MYD88, MYF5, NDEL1, NELFE, NFE2, NFKBIA, NGFR, NOTUM, NR0B2, NR2F1, NTN1, NUDT21, NUP88, ONECUT1, PCK2, PDPK1, PFKP, PHC1, PHF6, PLCG1, PLXDC2, PPARGC1B, PPP2R2C, PPP3CA, PRKAR2A, PSMA1, PTK2, RAB5A, RASGRF2, RGS12, RRAS, S100A10, SLC16A10, SLC26A3, SMAD2, SOD2, SPRY1, STAM, STAT1, TCF7L1, TEK, TGFB2, TJP1, TP73, UBC, UBE2U, UGCG, VASP, WEE1, WNT10A, WNT4, WNT8A, ZMYM2, ZWINT

Column: 427_2023_709_MOESM4_ESM.xlsx-SOX2_targets_enrichment-Unnamed_65
Caption: goal, we first performed enrichment analyses on the lists of the known targets of **4**  Supplemental data file 4. GO analyses of TFs KLF4, MITF, NR3C1, and SOX2. (XLSX 2673 kb)
Genes (140): AARS1, ADSL, ANAPC10, APC, ARF3, ARHGAP20, ARHGAP4, ATF4, BCL2L1, BMP2, BMP4, CADM3, CALM1, CALM2, CASP3, CD14, CDK1, CDK6, CDKN2B, CHKA, CLTA, COL1A2, COL9A3, CPE, CSRP2, EEA1, EGF, EGR1, EHD2, EIF4EBP1, EZH2, FANCC, FASN, FES, FGD4, FGF14, FGF18, FGF19, FGF20, FGFR1, FGFR3, FKBP1A, FN1, FZD2, GADD45G, GJB3, GLB1, GLUD1, GNA11, GNAQ, GNB2, GNG12, GPR39, GRB2, GRHL1, GRK6, GSK3B, GSTM2, HEY1, HNRNPK, HSPA5, ID1, IL6, INHBA, ISG15, ITGB3, JAG1, JAK3, KCNJ9, KLF2, KLHL24, KRAS, LAMC1, LDHAL6B, MAP2K6, MAP2K7, MAP3K3, MAPK10, MCL1, MCTS1, MDM2, MLH1, MMP7, MMUT, MOV10, MYL11, NEDD4, NEU4, NEURL1, NFATC2, NFATC4, NFIX, NKX2-2, NOG, NTF3, OFD1, PAK1, PCK2, PDGFD, PFN2, PHC3, PIGA, PIK3AP1, PIP5K1C, PLCG1, PLEK, PLEKHG3, PSMF1, PTEN, PTGS2, PUM1, RAC1, RAC2, RASGRF1, RDH16, RHEB, RIPK1, SDC1, SLC24A5, SLC6A8, SNAI2, SNUPN, SOD2, SRGAP1, SRMS, STAT1, STAT3, TGFB2, TH, TNFRSF10B, TP53BP1, TSC22D1, UBE2N, VANGL1, WNT10A, WNT3, YES1, ZBTB35, ZNF140, ZWINT

Column: 427_2023_709_MOESM4_ESM.xlsx-SOX2_targets_enrichment-Unnamed_66
Caption: goal, we first performed enrichment analyses on the lists of the known targets of **4**  Supplemental data file 4. GO analyses of TFs KLF4, MITF, NR3C1, and SOX2. (XLSX 2673 kb)
Genes (137): ABCA6, AGO1, ANXA1, AP2A1, APOOL, ARF4, ARHGAP20, B3GALNT1, BBS5, BCL2, BMP2, BMPR2, CADM1, CALM1, CCT6A, CDK9, CDKN2B, CDKN2C, COL5A1, DEDD2, DHCR7, DLG1, ECT2, EGFR, EGR1, EIF2AK2, ELAVL1, ELL2, ELOVL2, FABP1, FASN, FBXO32, FGF13, FGF18, FGF19, FGF20, FGFR2, FGFR3, FN1, FZD1, FZD5, G6PC2, GADD45A, GDF5, GHRH, GIPC1, GJB2, GJB5, GNAQ, GNB2, GNG11, GNG8, GRB2, GRK6, GZMB, HEBP1, HEY2, ICOS, IL2, IL6, INPP5F, ITGB1, ITM2C, JAK1, JUN, JUP, KLF6, KRAS, LRRC1, MAP2K7, MAP4K3, MAPK12, MDM2, MED29, MRE11, NF2, NFKBIA, NGFR, NR2F6, NTRK2, PARD6B, PDGFC, PGRMC2, PHF5A, PIGK, PIK3CD, PIK3R3, PLCL1, PLXNB3, POM121, PPP2R2C, PSD3, PSMF1, RAC1, RAC2, RALGDS, RANBP10, RASGRF1, RCAN1, RDX, RGCC, RMI1, RRN3, RSPO2, RYR2, SCD, SERPINA1, SKI, SLC10A2, SMAD6, SNAI1, SPRY1, SRMS, ST3GAL4, STAG1, STAG2, STARD13, STAT3, STAT5A, TAB3, TBP, TCF7L1, TFE3, THEM4, TJP1, TNRC6A, TUBB, UBE2U, UPF3B, UST, VANGL1, VAV3, VHL, WNT4, WNT7A, WWP1, ZIC2

Column: 427_2023_709_MOESM4_ESM.xlsx-SOX2_targets_enrichment-Unnamed_67
Caption: goal, we first performed enrichment analyses on the lists of the known targets of **4**  Supplemental data file 4. GO analyses of TFs KLF4, MITF, NR3C1, and SOX2. (XLSX 2673 kb)
Genes (133): AGO2, AICDA, AKAP12, ANLN, ARHGEF10, ARSJ, AXIN1, BAIAP2, BCL2L1, BCL6, BDNF, BMP4, BMPR1B, CALM1, CALM3, CAP1, CBX8, CCR4, CCT6A, CD36, CDK2, CDK8, CFLAR, CHST15, COL1A2, CSPG5, CTNNA1, CTNNB1, CXCR2, CYCS, DHFR, DLG1, DUSP4, DYNLL1, EPAS1, FASLG, FASN, FGF12, FGF13, FGF17, FGF18, FGF19, FGFR1, FGFR2, FGFR3, FLT1, FN1, FOXN3, FZD1, FZD2, FZD5, FZD7, GADD45B, GADD45G, GIT1, GJB7, GNAQ, GNAS, GNG8, GRB2, GSK3B, GSTM3, H2BC11, HNRNPA2B1, HNRNPL, ID3, IL6, JUP, KLF5, KLF6, KRAS, LINGO1, LRBA, MAP2K6, MAP3K1, MAPK4, MBP, MCF2, MDM2, MEF2D, MME, MOV10, NANOG, NF1, NFATC4, NGFR, NR0B1, NTRK2, ONECUT1, P4HA2, PAX3, PCK2, PDE2A, PDPK1, PHF6, PIGN, PIK3R2, PLCG1, PLK2, PLK3, PLXNB2, PPARG, PPARGC1A, PPP2R2C, PRDX2, PTEN, PTK2, RAC2, RACGAP1, RCOR1, RGS20, RHEB, RIPK2, RSPO3, RXRA, SH3KBP1, SIX3, SMAD2, SMAD3, SMAD6, SMAD7, SNAI2, SQLE, SREBF2, TCF7L1, TEK, TNRC6B, TRIM5, UBE2O, WASL, WEE1, XBP1, ZYG11B

Column: 427_2023_709_MOESM4_ESM.xlsx-SOX2_targets_enrichment-Unnamed_68
Caption: goal, we first performed enrichment analyses on the lists of the known targets of **4**  Supplemental data file 4. GO analyses of TFs KLF4, MITF, NR3C1, and SOX2. (XLSX 2673 kb)
Genes (134): AGO2, AGO3, AKAP13, AKR1B10, ANLN, APC, APOBEC3G, ARHGAP28, ARPC1A, BCL2, BCL6, BGN, BHLHE40, BMP2, BMPR1A, BRIP1, CALM1, CALM2, CALM3, CALR, CARM1, CBX8, CCDC88A, CCR3, CDC7, CDC73, CDH24, CDK14, CDK6, COL1A2, COL9A3, CREBBP, CTNNA1, CTNNB1, DENND2D, DUSP1, ECT2, EGR1, EIF5B, EPS15, EXT1, FAS, FASN, FGF19, FGFR1, FGFR2, FGFR3, FLT1, FLT4, FN1, FOS, FZD2, FZD6, GADD45A, GADD45B, GADD45G, GFRA1, GNA12, GNB2, GRB2, HNRNPC, HNRNPK, HSD3B2, HSPA4L, IL2, INPP5J, IQSEC1, JUN, KCNJ3, KLF5, LAMB3, LAT, LEP, LINGO1, MAPK10, MCL1, MDM2, MED16, MED23, MLLT11, MSN, MYD88, NANOG, NCOA3, NF1, NFKBIA, NGFR, P4HA3, PBX1, PDCD6IP, PIGL, PIGZ, PIK3CD, PIK3R1, PLCG2, PLCL2, PLEKHG4, PLK2, PLXNB1, PPARGC1A, PRMT5, PSENEN, PTPN13, PYGB, RAC1, RAC2, RCAN2, RGS20, RIPK1, RNMT, SCD, SDC1, SERPINA1, SETD1B, SH2B2, SMAD2, SMAD3, SMAD7, SORCS1, STX5, TAB1, TCF4, TEC, TERF1, TGFB2, TOLLIP, TPX2, UBA3, UCK2, VANGL1, VAPA, VEGFA, ZIC3, ZNF142

Column: 427_2023_709_MOESM4_ESM.xlsx-SOX2_targets_enrichment-Unnamed_69
Caption: goal, we first performed enrichment analyses on the lists of the known targets of **4**  Supplemental data file 4. GO analyses of TFs KLF4, MITF, NR3C1, and SOX2. (XLSX 2673 kb)
Genes (123): ACER3, AGO3, AGO4, AGRN, AGTRAP, ARAP2, AREG, ARF4, ARHGAP26, ATM, ATP2A3, AXIN1, BCAR1, BCL2, BDNF, BMI1, BMP2, BMP4, BMPR1B, C1QBP, CADM2, CALM1, CCDC88A, CD14, CD28, CDK1, CHST4, CLTC, CNOT7, COL1A2, COL20A1, COP1, CREBBP, CTNNA3, CYP1A1, DUSP5, EGF, EGR2, EIF2S1, FAM135A, FASN, FGF10, FGF18, FGFR2, FN1, FZD3, FZD5, FZD7, G6PC2, GADD45A, GADD45B, GJB4, GLI2, GNB5, GNG12, GNG13, GRB2, GSK3B, H2BC13, HIPK2, IGF1, IL6, ITGA3, ITGB1, ITGB5, JAK1, JUN, KCNJ3, KCNJ5, KIF11, KRAS, LAMC2, LEP, LHX5, MAP2K6, MAPK15, MAPK4, MDM2, MMP7, MRPL13, MSR1, NCOA2, NCOR2, NFKBIB, NGFR, NKX2-2, NR2F1, PAX6, PCSK6, PIP5K1A, PLCG2, PLEKHG1, PPP2R2D, PRDX1, PTH2R, PTK2B, RAB27B, RAB5A, RAC1, RBM14, RBMX, RGMB, RHOA, RHPN2, SCD, SH3PXD2A, SKI, SLC66A2, SRGAP1, STAG2, TFAP2A, TFPI2, TIMP1, TP73, TUBG1, UBE2K, UBE2N, USP25, VANGL1, VANGL2, XRCC4, YWHAE, ZNF34
